Paper: PMC5423588
Source: Rummagene, which extracts columns of genes from supplementary tables. Genes are given as human symbols even where the study used another organism, and not in the table's order.

Column: pone.0176562.s001.docx-0-Unnamed_7
Caption: loci by RAE analysis and corresponding genes of interest are listed (Table A in **S1 File**)  Table A. Most frequently amplified and deleted genetic regions and contained genetic elements of interest. Table B. Top upregulated molecular signatures in FL-HCC tumors by aCGH amplifications. Table C. Top downregulated molecular signatures in FL-HCC tumors by aCGH deletions.Table D. Top 100 significantly dysregulated genes in FL-HCC tumors compared with normal liver. Table E. Top upregulated molecular signatures in FL-HCC tumors. Table F. Top downregulated molecular signatures in FL-HCC tumors. Table G. Top upregulated cancer molecular signatures in FL-HCC tumors. Table H. Top downregulated cancer molecular signatures in FL-HCC tumors. Table I. Most frequently amplified or deleted miRs in FL-HCC. Table J. Upregulated genes with frequent corresponding miR deletions in FL-HCC.(DOCX)  Click here for additional data file
Genes (19): SLC12A7, DUSP22, SPIDR, HEATR4, DPYS, OR4C11, MCL1, MARVELD3, PRIM2, LCE3C, FRG2C, OR4M2, TARP, MLIP, DUSP1, FANK1, IRF2BP2, TAT, VAC14

Column: pone.0176562.s001.docx-3-Gene_Symbol
Genes (100): ARK2C, CPLX2, SCG2, XDH, TGM3, MUC13, ACSM2B, ACSM5, CPE, USH1C, GYS2, TMPRSS6, ADGRG7, CTNNA3, ACSL1, VIPR1, PDE10A, ASPHD1, TMEM163, GUCY2C, ADRA1A, SYDE2, PCSK1, RGPD3, SLC16A14, CA12, HLF, SLC22A9, TRIM31, ABCA6, GULP1, DNER, SLC2A2, MLIP, GOLM1, DPP4, NUGGC, ART4, NALF2, HHIPL2, SLC3A1, NRG2, KLKB1, MYO15A, OIT3, FXYD2, SLCO1C1, ADCY1, TPPP2, GOLGA6A, SARDH, ADGRA3, APOM, CUX2, ITIH1, AADAT, SHBG, PAEP, NIPAL1, BCAN, SALL4, DPP10, VASH2, PDE1C, PPP2R2C, PGLYRP2, EXPH5, GOLGA6B, ZNF385D, OXT, GBP7, TTC39A, SERHL2, GATM, DIO1, CYBA, AUTS2, CATSPERB, ACSM2A, NEB, PAK3, ZNF703, SOX5, ADAMTS13, SLCO4C1, GNAZ, C10orf90, CPEB3, FADS6, LPA, TTYH2, HSD3B2, AFM, TESC, KCND3, PBK, IQGAP3, NOX4, NETO2, IGF2BP3

Column: pone.0176562.s001.docx-9-Gene
Genes (14): DLGAP2, IGF2BP1, TANC2, DCX, FMNL3, BNC2, LRP8, NOVA1, PLEKHA8, TRPS1, LIF, TNRC6C, MYCN, PKIA
